Paper: PMC8325656
Gene lists read by software from the paper's tables and supplementary files (Rummagene). Names were converted to human gene symbols, whatever the organism studied; row order is not kept.

Column: 12032_2021_1554_MOESM2_ESM.xlsx-Table_S2-Unnamed_2
Caption: Supplementary file2 (XLSX 1064 KB)
Genes (1930): A2M AARS1 ABCA1 ABCC1 ABCC4 ABCE1 ABCF1 ABHD10 ABHD14B ABI3BP ABRACL ACAA2 ACACA ACADM ACADS ACADVL ACAN ACAT1 ACAT2 ACBD3 ACIN1 ACLY ACO1 ACO2 ACOT13 ACOT7 ACOT9 ACP1 ACSL3 ACSL4 ACTN1 ACTN2 ACTN4 ACTR1A ACTR2 ACTR3 ADAM10 ADAM9 ADAR ADD1 ADD3 ADGRG1 ADGRG2 ADH5 ADK ADPRS ADRM1 ADSS2 AFG3L2 AFP AGK AGPS AGRN AHCY AHCYL1 AHNAK AHNAK2 AHSA1 AHSG AIFM1 AIMP1 AIMP2 AIP AK1 AK2 AK3 AK4 AKAP12 AKR1A1 AKR1B1 AKR1B10 AKR1C1 AKR1C3 AKR7A2 ALB ALCAM ALDH18A1 ALDH1A1 ALDH1B1 ALDH2 ALDH3A2 ALDH7A1 ALDH9A1 ALDOA ALDOC ALYREF AMIGO2 AMPD2 ANKRD30A ANO6 ANP32A ANP32B ANP32E ANPEP ANXA1 ANXA11 ANXA2 ANXA3 ANXA4 ANXA5 ANXA6 ANXA7 AP1B1 AP1G1 AP2A1 AP2A2 AP2B1 AP2M1 AP2S1 AP3D1 APEH APEX1 API5 APLP2 APMAP APOB APOC1 APOE APOL2 APOM APP APRT ARCN1 ARF4 ARF5 ARF6 ARFIP1 ARHGAP1 ARHGDIA ARL2 ARL3 ARL6IP1 ARL6IP5 ARL8B ARPC1B ARPC2 ARPC3 ARPC4 ARPC5 ARPC5L ASAH1 ASNS ASPH ASS1 ATAD3A ATG3 ATIC ATL3 ATOX1 ATP12A ATP1A1 ATP1B1 ATP2A2 ATP2B1 ATP2B4 ATP4A ATP5F1A ATP5F1B ATP5F1C ATP5F1D ATP5IF1 ATP5ME ATP5MF ATP5MG ATP5PB ATP5PD ATP5PF ATP5PO ATP6AP2 ATP6V0A1 ATP6V0D1 ATP6V1A ATP6V1B2 ATP6V1E1 ATP6V1H ATXN10 B2M BAG2 BAG3 BAG6 BANF1 BASP1 BAX BAZ1B BCAM BCAP29 BCAP31 BCAT2 BCL2L13 BCLAF1 BID BIN1 BLMH BLVRA BLVRB BNIP3 BOLA2 BPGM BPNT1 BPNT2 BRIX1 BROX BSG BST2 BTF3 BTF3L4 BUB3 BZW1 BZW2 C1QBP C3 CA12 CA2 CAB39 CACYBP CAD CALD1 CALR CALU CAND1 CANT1 CANX CAP1 CAP2 CAPG CAPN1 CAPN2 CAPNS1 CAPRIN1 CAPZA1 CAPZA2 CAPZB CARHSP1 CASK CASP3 CAST CAT CAV1 CAV2 CAVIN1 CAVIN3 CBR1 CBX1 CBX3 CBX5 CCAR1 CCDC124 CCDC47 CCDC50 CCDC57 CCDC6 CCDC80 CCN1 CCN2 CCT2 CCT3 CCT4 CCT5 CCT6A CCT7 CCT8 CD109 CD151 CD276 CD2AP CD44 CD46 CD47 CD59 CD63 CD70 CD81 CD9 CD99 CDC37 CDC42 CDH2 CDH6 CDK1 CDK5RAP3 CDV3 CELF1 CERS2 CFL1 CFL2 CHCHD3 CHD4 CHMP1A CHMP1B CHMP2A CHMP4B CHMP5 CHORDC1 CHP1 CIAO2B CIAPIN1 CIRBP CISD2 CKAP4 CKAP5 CKB CLIC1 CLIC4 CLINT1 CLIP1 CLTA CLTB CLTC CLU CLUH CMBL CMPK1 CNBP CNDP2 CNN2 CNN3 CNOT1 CNP CNPY2 COA3 COCH COL18A1 COL1A1 COL1A2 COL2A1 COL4A1 COL4A2 COL6A1 COL6A3 COL7A1 COLGALT1 COMP COMT COPA COPB1 COPB2 COPE COPG1 COPG2 COPS4 COPZ1 CORO1B CORO1C COTL1 COX4I1 COX5A COX5B COX6B1 COX6C COX7A2 CPD CPM CPNE1 CPNE3 CPOX CPPED1 CPSF6 CRK CRKL CRTAP CRYAB CRYZ CS CSDE1 CSE1L CSF1 CSNK2A1 CSNK2B CSRP1 CSTB CSTF2 CTNNA1 CTNNA2 CTNNB1 CTNNBL1 CTNND1 CTPS1 CTSA CTSB CTSC CTSD CTSZ CTTN CUL1 CUL2 CUL3 CUL4B CUTA CXCL6 CYB5A CYB5B CYB5R3 CYC1 CYCS CYFIP1 CYRIB CZIB DAD1 DARS1 DAZAP1 DBI DBN1 DBNL DCBLD2 DCD DCTN1 DCTN2 DCTPP1 DDAH1 DDAH2 DDB1 DDOST DDRGK1 DDT DDX1 DDX17 DDX18 DDX21 DDX24 DDX39A DDX39B DDX3X DDX42 DDX5 DDX6 DECR1 DEK DENR DHCR24 DHFR DHRS7 DHX15 DHX9 DIABLO DIAPH1 DIP2B DKC1 DLAT DLD DLG1 DLST DNAJA1 DNAJA2 DNAJB1 DNAJB11 DNAJC10 DNAJC3 DNAJC7 DNAJC8 DNAJC9 DNASE2 DNM1L DNM2 DPM1 DPP3 DPP4 DPY30 DPYSL2 DPYSL3 DRG1 DSG2 DSG3 DSP DST DSTN DTD1 DTYMK DUT DYNC1H1 DYNC1I2 DYNC1LI1 DYNC1LI2 DYNLL1 DYNLRB1 ECE1 ECH1 ECHDC1 ECHS1 ECI1 EDC4 EDF1 EDIL3 EEA1 EEF1A1 EEF1A2 EEF1B2 EEF1D EEF1E1 EEF1G EEF2 EFHD2 EFTUD2 EGFR EHD1 EHD2 EHD4 EIF1AX EIF2AK2 EIF2S1 EIF2S2 EIF2S3 EIF3A EIF3B EIF3C EIF3D EIF3E EIF3F EIF3G EIF3H EIF3I EIF3J EIF3K EIF3L EIF3M EIF4A1 EIF4A2 EIF4A3 EIF4B EIF4E EIF4G1 EIF4G2 EIF4G3 EIF4H EIF5 EIF5A EIF5B EIF6 ELAVL1 ELOB ELOC EMC7 EMG1 EML4 ENAH ENO1 ENO2 ENO3 ENPP4 ENSA EPB41L2 EPCAM EPDR1 EPHA2 EPHB2 EPHX1 EPPK1 EPRS1 EPS15L1 EPS8 EPS8L2 ERAP1 ERAP2 ERC1 ERGIC1 ERGIC3 ERH ERLIN2 ERO1A ERP29 ERP44 ESD ESYT1 ESYT2 ETF1 ETFA ETFB ETHE1 EWSR1 EXOSC6 EZR F2 F5 FABP3 FABP5 FAF1 FAH FAHD1 FAM114A1 FAM162A FAM3C FARSA FARSB FAS FASN FAT1 FBL FBLN1 FBN1 FBN2 FDPS FEN1 FGB FH FHL2 FIS1 FKBP10 FKBP1A FKBP2 FKBP3 FKBP4 FKBP9 FLG FLG2 FLII FLNA FLNB FLNC FLOT1 FLOT2 FN1 FNBP1L FNTA FSCN1 FSTL1 FTH1 FUBP1 FUBP3 FUCA1 FUCA2 FUS FXR1 G3BP1 G3BP2 G6PD GADD45GIP1 GAL3ST1 GALE GALK1 GALNT2 GALNT7 GAMT GANAB GAPDH GAR1 GART GATD3 GBF1 GBP2 GC GCLM GCN1 GCSH GDF15 GDI1 GDI2 GET3 GFM1 GFPT1 GFRA1 GFUS GGH GGT1 GLB1 GLG1 GLO1 GLOD4 GLRX3 GLS GLUD1 GMPR2 GMPS GNAI1 GNAI2 GNAI3 GNB1 GNB2 GNG12 GNPDA1 GNPDA2 GNS GOLGA3 GOLGB1 GOLIM4 GOLM1 GORASP2 GOSR1 GOT1 GOT2 GPC1 GPC4 GPD2 GPI GPR143 GPRC5A GPRC5C GRB2 GRHPR GRN GRPEL1 GRSF1 GSDME GSN GSPT1 GSR GSS GSTK1 GSTM3 GSTO1 GSTP1 GTF2E1 GTF2F2 GTF2I GUK1 H1-0 H1-10 H1-4 H1-5 H2AC21 H2BC12L H2BC26 H3C1 H3C15 H4C1 HACD3 HACL2 HADH HADHA HADHB HAGH HAPLN1 HAPLN3 HARS1 HBA1 HDAC1 HDGF HDGFL2 HDLBP HEATR1 HEBP1 HEXA HEXB HGD HGS HIBADH HIBCH HINT1 HINT2 HIP1R HK1 HK2 HKDC1 HLA-A HLA-B HLA-C HLA-G HM13 HMGA1 HMGA2 HMGB1 HMGB2 HMGB3 HMGCS1 HMGN1 HNRNPA0 HNRNPA1 HNRNPA2B1 HNRNPA3 HNRNPAB HNRNPC HNRNPD HNRNPDL HNRNPF HNRNPH1 HNRNPH2 HNRNPH3 HNRNPK HNRNPL HNRNPM HNRNPR HNRNPU HNRNPUL1 HNRNPUL2 HOMER3 HP1BP3 HPCAL1 HPRT1 HSBP1 HSD17B10 HSD17B12 HSD17B4 HSDL2 HSP90AA1 HSP90AB1 HSP90B1 HSPA1L HSPA4 HSPA4L HSPA5 HSPA6 HSPA8 HSPA9 HSPB1 HSPD1 HSPE1 HSPG2 HSPH1 HTATIP2 HTATSF1 HTRA1 HUWE1 HYOU1 IARS1 IARS2 ICAM1 IDE IDH1 IDH2 IDH3A IDI1 IFI16 IFI35 IGF2BP1 IGF2BP3 IGF2R IGFBP3 IGFBP7 IGSF8 IKBIP IL18 ILF2 ILF3 ILK IMMT IMPA1 IMPDH2 IPO4 IPO5 IPO7 IPO9 IQGAP1 ISG15 IST1 ITGA3 ITGA5 ITGAV ITGB1 ITGB3 ITGB5 ITIH1 ITIH2 ITIH3 ITIH4 ITM2B JPT1 JPT2 JUP KARS1 KHDRBS1 KHSRP KIF5B KLC1 KPNA2 KPNA3 KPNA4 KPNA6 KPNB1 KPRP KRAS KRT1 KRT10 KRT15 KRT17 KRT18 KRT19 KRT2 KRT5 KRT6B KRT7 KRT78 KRT8 KRT9 KTN1 KYNU L1CAM LACTB2 LAD1 LAMA1 LAMA2 LAMA3 LAMA4 LAMA5 LAMB1 LAMC1 LAMC2 LAMP1 LAMP2 LAMTOR1 LAMTOR2 LAMTOR5 LANCL1 LAP3 LARP1 LARS1 LASP1 LBR LCP1 LDHA LDHB LETM1 LGALS1 LGALS3 LGALS3BP LIN7C LMAN1 LMAN2 LMBRD1 LMF2 LMNA LMNB1 LMNB2 LNPEP LONP1 LOXL2 LPP LRP1 LRP10 LRPAP1 LRPPRC LRRC47 LRRC59 LRRFIP1 LRRN4 LSM2 LSM3 LSM6 LSM7 LSM8 LSS LTA4H LTF LUC7L2 LUC7L3 LYPLA1 LYPLA2 LZIC LZTFL1 M6PR MACF1 MACROH2A1 MAGED2 MAMDC2 MANF MAP1B MAP4 MAPK1 MAPK14 MAPKAPK3 MAPRE1 MAPRE2 MARCKS MARCKSL1 MAT2A MAT2B MATR3 MCAM MCCC2 MCFD2 MCM2 MCM3 MCM4 MCM5 MCM6 MCM7 MCTS1 MCU MDH1 MDH2 MDK ME1 ME2 MESD MET METAP2 MFGE8 MGST3 MIF MITD1 MIX23 MKI67 MLEC MME MMP14 MOB4 MOGS MPDU1 MPST MPZL1 MRC2 MRPL12 MRPL44 MRPL49 MRPS23 MRPS26 MRPS6 MRTO4 MSN MT-CO2 MT1H MT2A MTA2 MTDH MTHFD1 MTPN MVP MXRA7 MYCBP MYDGF MYG1 MYH10 MYH14 MYH7 MYH7B MYH9 MYL6 MYL9 MYO1C MYOF NAA15 NAA50 NAGK NAMPT NANS NAP1L1 NAP1L4 NAPA NAPG NARS1 NASP NAXE NCAN NCEH1 NCK1 NCKAP1 NCLN NCSTN NDRG1 NDUFA2 NDUFA5 NDUFA8 NDUFB10 NDUFS1 NDUFS3 NDUFS5 NDUFS6 NDUFV1 NDUFV2 NEB NEDD8 NENF NES NFKB2 NFU1 NHERF1 NIBAN1 NIBAN2 NID1 NID2 NIFK NIPSNAP1 NIT2 NLN NME1 NME2 NMT1 NNMT NNT NOLC1 NONO NOP2 NOP56 NOTCH2 NPC1 NPC2 NPEPPS NPLOC4 NPM1 NPM3 NPTN NQO1 NQO2 NRBP1 NRDC NSDHL NSFL1C NSUN2 NT5C NT5E NTN4 NUCB1 NUCB2 NUCKS1 NUCLEOLIN NUDC NUDCD1 NUDT21 NUDT5 NUDT9 NUMA1 NUP133 NUP155 NUP210 NUP54 NUP62 NUP93 NUP98 NUTF2 OAT OCIAD1 OCIAD2 OGA OGDH OGFR OLA1 OLFML2B OTUB1 OXCT1 OXSR1 P3H1 P3H2 P4HA1 P4HA2 P4HB PA2G4 PABPC1 PABPC1L PABPC4 PABPC4L PABPN1 PACSIN2 PADI3 PAFAH1B1 PAFAH1B3 PAICS PAIP1 PAK2 PALLD PAPSS1 PAPSS2 PARD3 PARK7 PARP1 PARP4 PAWR PBDC1 PBXIP1 PCBD1 PCBP1 PCBP2 PCBP3 PCMT1 PCNA PCYOX1 PCYT1A PDAP1 PDCD10 PDCD5 PDCD6 PDCD6IP PDCL3 PDHA1 PDHB PDIA3 PDIA4 PDIA6 PDLIM1 PDLIM5 PDLIM7 PDXK PDZK1 PEA15 PEBP1 PEF1 PELP1 PEPD PFAS PFDN1 PFDN2 PFDN4 PFDN5 PFDN6 PFKL PFKM PFKP PFN1 PFN2 PGAM1 PGAM5 PGD PGK1 PGLS PGM1 PGP PGRMC1 PGRMC2 PHB1 PHB2 PHGDH PHPT1 PI4K2A PICALM PIR PITPNA PITPNB PITRM1 PKM PLAU PLBD2 PLCB3 PLCB4 PLEC PLIN3 PLOD1 PLOD2 PLOD3 PLP2 PLPP2 PLS1 PLS3 PLXNB2 PML PMM2 PMPCA PNN PNP POFUT1 POGLUT2 POLDIP2 POLDIP3 POLR2B POLR2C POLR2E PON2 POR POSTN PPA1 PPA2 PPIA PPIB PPIC PPID PPIE PPIF PPIH PPIL1 PPM1G PPME1 PPP1CA PPP1CB PPP1CC PPP1R12A PPP1R7 PPP2CA PPP2CB PPP2R1A PPP2R2A PPP3R1 PPP5C PRDX1 PRDX2 PRDX3 PRDX4 PRDX5 PRDX6 PRKAR1A PRKCA PRKCSH PRKDC PRMT1 PRPF19 PRPF40A PRPF8 PRPS1 PRPS1L1 PRPS2 PRRC1 PRSS2 PRSS23 PRXL2A PSAP PSAT1 PSIP1 PSMA1 PSMA2 PSMA3 PSMA4 PSMA5 PSMA6 PSMA7 PSMB1 PSMB10 PSMB2 PSMB3 PSMB4 PSMB5 PSMB6 PSMB7 PSMB9 PSMC1 PSMC2 PSMC3 PSMC4 PSMC5 PSMC6 PSMD1 PSMD10 PSMD11 PSMD12 PSMD13 PSMD14 PSMD2 PSMD3 PSMD4 PSMD6 PSMD7 PSMD8 PSME1 PSME2 PSME3 PSPC1 PSPH PTBP1 PTBP3 PTGES3 PTGFRN PTK2 PTMA PTMS PTPA PTPN1 PTPN11 PTTG1IP PTX3 PUF60 PVR PWP1 PYCARD PYCR1 PYCR2 PYGB PYGL PZP QPRT RAB10 RAB11B RAB13 RAB14 RAB15 RAB18 RAB1A RAB1B RAB21 RAB22A RAB2A RAB2B RAB32 RAB35 RAB3D RAB4B RAB5A RAB5B RAB5C RAB6A RAB6B RAB7A RAB8A RAB9A RAC1 RAC2 RACK1 RAD23A RAD23B RAI14 RALA RALB RALY RAN RANBP1 RANBP2 RANGAP1 RAP1A RAP1B RAP2B RARS1 RBBP4 RBBP7 RBM12 RBM25 RBM39 RBM8A RBMX RBPMS RBX1 RCC1 RCC2 RCN1 RCN2 RDX RECQL REEP5 RELN RER1 RHEB RHOA RHOC RIC8A RIDA RMDN1 RMDN3 RNASET2 RNH1 RNPEP ROCK2 RP2 RPA1 RPA3 RPE RPL10 RPL10A RPL11 RPL12 RPL13 RPL13A RPL14 RPL15 RPL17 RPL18 RPL18A RPL19 RPL21 RPL22 RPL22L1 RPL23 RPL23A RPL24 RPL26 RPL27 RPL27A RPL28 RPL3 RPL30 RPL31 RPL32 RPL34 RPL35 RPL35A RPL36 RPL36AL RPL37A RPL38 RPL4 RPL5 RPL6 RPL7 RPL7A RPL8 RPL9 RPLP0 RPLP1 RPLP2 RPN1 RPN2 RPS10 RPS11 RPS12 RPS13 RPS14 RPS15 RPS15A RPS16 RPS17 RPS18 RPS19 RPS2 RPS20 RPS21 RPS23 RPS24 RPS25 RPS26 RPS27A RPS28 RPS3 RPS3A RPS4X RPS5 RPS6 RPS7 RPS8 RPS9 RPSA RRAD RRAS RRAS2 RRBP1 RRM1 RRS1 RSL1D1 RSU1 RTCA RTCB RTN4 RTRAF RUVBL1 RUVBL2 S100A10 S100A11 S100A13 S100A16 S100A6 S100A7 S100A9 SAA1 SACM1L SAE1 SAFB SAMM50 SAP18 SAR1A SARNP SBDS SBSN SCAMP2 SCAMP3 SCARB1 SCARB2 SCD SCIN SCP2 SDC4 SDCBP SDF4 SDHA SDHB SEC11A SEC13 SEC22B SEC23A SEC23IP SEC24C SEC24D SEC31A SEC61A1 SEC61B SEC62 SEMA3C SEPHS1 SEPTIN10 SEPTIN11 SEPTIN7 SEPTIN8 SEPTIN9 SERBP1 SERINC1 SERPINB1 SERPINC1 SERPINE1 SERPINE2 SERPINF1 SERPINH1 SET SF1 SF3A1 SF3A2 SF3A3 SF3B1 SF3B2 SF3B3 SF3B5 SFN SFPQ SFXN1 SFXN3 SGTA SH2D4A SH3BGRL SH3BGRL3 SH3GL1 SHMT1 SHMT2 SIRPA SKIC8 SKP1 SLC16A1 SLC16A3 SLC19A1 SLC1A4 SLC1A5 SLC25A1 SLC25A11 SLC25A13 SLC25A24 SLC25A3 SLC25A4 SLC25A5 SLC25A6 SLC29A1 SLC2A1 SLC30A1 SLC35F6 SLC38A2 SLC39A10 SLC39A14 SLC3A2 SLC44A1 SLC7A1 SLC7A5 SLIRP SMARCC2 SMARCE1 SMC2 SMNDC1 SMS SMU1 SNAP23 SND1 SNRNP200 SNRNP40 SNRNP70 SNRPA SNRPA1 SNRPB2 SNRPD1 SNRPD2 SNRPD3 SNRPE SNRPF SNU13 SNX12 SNX3 SNX5 SNX6 SOAT1 SOD1 SOD2 SOD3 SON SORD SORT1 SPAG9 SPART SPATS2L SPCS2 SPCS3 SPECC1L SPINT2 SPOCK1 SPP1 SPPL2A SPR SPTAN1 SPTBN1 SPTBN2 SQOR SQSTM1 SREK1 SRGN SRI SRM SRP14 SRP54 SRP68 SRP72 SRP9 SRPRB SRRM1 SRRM2 SRRT SRSF1 SRSF10 SRSF2 SRSF3 SRSF4 SRSF5 SRSF6 SRSF7 SRSF9 SSB SSBP1 SSC5D SSR1 SSR4 SSRP1 ST13 STAG2 STAM STAT1 STAU1 STC2 STIM1 STIP1 STK26 STMN1 STOM STOML2 STRAP STRN STT3A STUB1 STX12 STX4 STX7 SUB1 SUCLA2 SUCLG1 SUCLG2 SUGT1 SUMF2 SUMO2 SUPT16H SYAP1 SYNCRIP SYNGR2 SYPL1 TAF15 TAGLN2 TAGLN3 TALDO1 TARDBP TARS1 TAX1BP3 TBCA TBCB TBL1XR1 TCEA1 TCERG1 TCIRG1 TCOF1 TCP1 TECR TES TFAM TFG TFPI TFRC TGFBI TGM2 TGOLN2 THBS1 THBS4 THEM6 THRAP3 TIMCC TIMM44 TIMM50 TIMM9 TINAGL1 TJP1 TJP2 TKT TLN1 TLN2 TM9SF2 TM9SF3 TMED10 TMED2 TMED4 TMED7 TMED9 TMEM106B TMEM109 TMEM263 TMEM33 TMEM43 TMEM59 TMEM9 TMOD3 TMPO TMSB10 TMX1 TMX3 TNC TNFAIP6 TNFRSF11B TNFSF10 TNPO1 TOLLIP TOMM20 TOMM22 TOMM34 TOMM40 TOMM5 TOMM6 TOMM70 TOP1 TOR1AIP1 TP53I3 TPBG TPD52 TPD52L1 TPD52L2 TPI1 TPM1 TPM2 TPM3 TPM4 TPR TPT1 TRA2B TRAM1 TRAP1 TRIM25 TRIM28 TRIP10 TRMT10C TSFM TSG101 TSLIG3A TSN TSNAX TSPAN14 TSPAN4 TSPAN6 TSPO TTYH3 TUBA1A TUBA1C TUBA4A TUBA4B TUBB TUBB1 TUBB3 TUBB4B TUBB6 TUFM TWF1 TWF2 TXLNA TXN TXN2 TXNDC12 TXNDC17 TXNDC5 TXNL1 TXNRD1 TXNRD2 U2AF2 U2SURP UAP1 UBA1 UBA2 UBA52 UBA6 UBAP2L UBE2H UBE2I UBE2K UBE2L3 UBE2M UBE2N UBE2V1 UBE2Z UBQLN1 UBQLN2 UBXN4 UBXN7 UCHL1 UCHL5 UFC1 UFD1 UFM1 UGCG UGDH UGGT1 UGP2 UGT1A6 UMPS UQCC2 UQCRB UQCRC1 UQCRC2 UQCRFS1 UQCRH UROD USO1 USP14 USP15 USP5 USP7 UTRN UXS1 VAMP3 VAMP7 VAMP8 VAPA VAPB VARS1 VASP VAT1 VBP1 VCAM1 VCAN VCL VCP VDAC1 VDAC2 VDAC3 VIM VLDLR VPS26A VPS28 VPS29 VPS35 VPS4A VTN VWF WARS1 WDFY1 WDR1 WDR43 XPNPEP1 XPNPEP3 XPO1 XPOT XRCC5 XRCC6 XRN2 YAP1 YARS1 YBX1 YBX3 YWHAB YWHAE YWHAG YWHAH YWHAQ YWHAZ ZC3HAV1 ZMPSTE24 ZRANB2 ZYX

Column: 12032_2021_1554_MOESM2_ESM.xlsx-Table_S12-Unnamed_2
Caption: Supplementary file2 (XLSX 1064 KB)
Genes (737): A2M ABCA1 ABCC1 ABCC4 ABCF1 ABHD14B ABI3BP ACADM ACADS ACAN ACBD3 ACIN1 ACO1 ACO2 ADAM10 ADGRG1 ADGRG2 ADK AFG3L2 AFP AGRN AHCY AHCYL1 AHSG AIMP2 AK3 AKAP12 AKR1B10 AKR1C1 AKR1C3 ALB ALCAM ALDH1A1 ALDH3A2 ALDH7A1 AMIGO2 AMPD2 ANKRD30A ANO6 ANXA1 ANXA11 ANXA2 ANXA4 ANXA6 ANXA7 AP1G1 AP2A2 AP2S1 AP3D1 API5 APLP2 APOB APOC1 APOE APOL2 APOM APP ARF5 ARF6 ARL8B ARPC3 ASS1 ATAD3A ATL3 ATP12A ATP1A1 ATP1B1 ATP2B1 ATP4A ATP5F1D ATP5MG ATP5PB ATP6AP2 ATP6V0A1 ATP6V0D1 ATP6V1A ATP6V1B2 ATP6V1E1 ATP6V1H B2M BASP1 BAX BCAM BCLAF1 BID BLVRB BNIP3 BPGM BPNT1 BROX BSG BST2 BTF3 BTF3L4 BZW2 C3 CA2 CAB39 CAD CAPN2 CASK CASP3 CAV1 CAV2 CBR1 CCDC124 CCDC50 CCDC57 CCDC6 CCDC80 CCN1 CCN2 CCT2 CCT5 CD109 CD151 CD276 CD2AP CD44 CD46 CD47 CD59 CD63 CD70 CD81 CD9 CD99 CDC42 CDH2 CDH6 CDK1 CHMP1A CHMP1B CHMP2A CHMP4B CHMP5 CIRBP CLTB CLU CMBL CNOT1 CNP COA3 COL18A1 COL1A1 COL1A2 COL2A1 COL4A1 COL4A2 COL6A1 COL6A3 COL7A1 COLGALT1 COMP COMT COPG1 COX6C CPD CPM CRTAP CSF1 CSNK2A1 CTNNA1 CTNNA2 CTNNB1 CTNNBL1 CTNND1 CTPS1 CTSA CTSC CUL1 CUL3 CYFIP1 CYRIB DCBLD2 DCD DCTPP1 DDX24 DDX3X DDX5 DHFR DIAPH1 DIP2B DNAJA1 DNAJA2 DNAJB1 DNAJC10 DNAJC3 DNAJC7 DPP4 DPYSL3 DRG1 DSG2 DSG3 DSP DST DTYMK DYNC1H1 DYNC1LI1 ECE1 ECHDC1 EDC4 EDF1 EDIL3 EEA1 EGFR EHD1 EHD2 EHD4 EIF4A3 EIF4E EIF4H EMC7 EMG1 EML4 ENPP4 EPB41L2 EPCAM EPDR1 EPHA2 EPPK1 EPS8 ERGIC1 ERGIC3 ESYT2 ETHE1 EXOSC6 F2 F5 FABP5 FAH FAHD1 FAS FAT1 FBLN1 FEN1 FGB FIS1 FLG FLG2 FLOT1 FLOT2 FN1 FNBP1L FSTL1 FTH1 FUCA2 G3BP2 GADD45GIP1 GAL3ST1 GALK1 GALNT2 GAMT GC GCN1 GDF15 GFUS GGH GGT1 GLG1 GLOD4 GMPR2 GNAI1 GNAI2 GNAI3 GNB1 GNB2 GNG12 GNS GOLGA3 GOLGB1 GOLIM4 GOLM1 GORASP2 GOSR1 GPC1 GPC4 GPD2 GPR143 GPRC5A GPRC5C GRB2 GRHPR GRN GSDME GSN GSS GTF2F2 H2AC21 H2BC12L H2BC26 H3C15 HACL2 HAGH HAPLN1 HAPLN3 HBA1 HEATR1 HEXB HGD HGS HIBCH HIP1R HK2 HLA-A HLA-B HLA-C HLA-G HMGA1 HMGA2 HOMER3 HPCAL1 HSPA1L HSPA8 HSPG2 HTRA1 HUWE1 IARS1 IARS2 ICAM1 IFI35 IGF2R IGFBP7 IGSF8 ILK IMPA1 IST1 ITGA3 ITGA5 ITGAV ITGB1 ITGB3 ITGB5 ITIH1 ITIH2 ITIH3 ITIH4 ITM2B JUP KIF5B KLC1 KPNA3 KPNA4 KPNA6 KPRP KRAS KRT1 KRT10 KRT17 KRT2 KRT5 KRT6B KRT78 KRT9 KYNU L1CAM LAMA1 LAMA2 LAMA3 LAMA5 LAMB1 LAMC1 LAMC2 LAMP1 LAMP2 LAMTOR1 LAMTOR2 LARP1 LCP1 LGALS3BP LIN7C LMBRD1 LMF2 LNPEP LONP1 LOXL2 LPP LRP1 LRP10 LRRFIP1 LRRN4 LSM2 LSM6 LSS LTF LUC7L3 LYPLA1 LYPLA2 LZIC LZTFL1 M6PR MACF1 MAPK14 MAPKAPK3 MAPRE2 MARCKS MARCKSL1 MCAM MCM5 MFGE8 MITD1 MME MMP14 MOB4 MOGS MPST MPZL1 MRC2 MRPL12 MRPL49 MRPS23 MRPS26 MRPS6 MSN MT-CO2 MTA2 MTDH MVP MXRA7 MYH10 MYH14 MYH9 MYL9 MYOF NAA15 NAPA NAPG NCAN NCKAP1 NCSTN NDRG1 NDUFB10 NDUFS1 NDUFS5 NDUFS6 NEDD8 NES NHERF1 NIBAN2 NID1 NID2 NIFK NOP2 NOP56 NOTCH2 NPC1 NPTN NQO1 NQO2 NSFL1C NSUN2 NT5E NTN4 NUCKS1 NUDT9 NUMA1 NUP155 NUP210 NUP98 OGA OGDH OLFML2B P4HA2 PADI3 PAPSS1 PARD3 PARP4 PCBD1 PDCD6 PDCD6IP PDHA1 PDLIM1 PDLIM7 PDZK1 PEF1 PFDN4 PFDN6 PFKL PGAM5 PGLS PGM1 PGP PI4K2A PITPNB PITRM1 PLAU PLCB3 PLOD1 PLOD2 PLOD3 PLPP2 PLXNB2 PML PMPCA POLDIP3 POLR2B POLR2C POLR2E PON2 PPID PPP1CC PPP2CB PPP2R2A PRKCA PRKDC PRRC1 PRSS2 PRSS23 PSMA7 PSMB9 PSMD12 PSMD3 PSMD8 PSME2 PSPH PTGFRN PTPN1 PTPN11 PTTG1IP PTX3 PVR PYCARD PYGL PZP QPRT RAB10 RAB11B RAB14 RAB1A RAB1B RAB21 RAB22A RAB2A RAB2B RAB32 RAB35 RAB5A RAB5B RAB5C RAB6A RAB7A RAB8A RAB9A RAC1 RAC2 RAD23A RALA RALB RAN RAP1A RAP1B RAP2B RDX RELN RHEB RHOA RHOC RMDN3 RP2 RPL14 RPL18 RPL22L1 RPL32 RPL5 RPS14 RPS16 RPS23 RPS27A RRAD RRAS RRAS2 RRM1 RRS1 RTCA RTN4 S100A16 SACM1L SBDS SBSN SCAMP2 SCAMP3 SCARB1 SCARB2 SCIN SDC4 SDCBP SDHB SEC23A SEC23IP SEC61A1 SEPHS1 SERINC1 SERPINC1 SERPINE2 SERPINF1 SF3A2 SF3A3 SF3B5 SFXN3 SH2D4A SIRPA SKIC8 SLC16A1 SLC16A3 SLC19A1 SLC1A4 SLC1A5 SLC29A1 SLC2A1 SLC30A1 SLC35F6 SLC38A2 SLC39A10 SLC39A14 SLC3A2 SLC44A1 SLC7A1 SLC7A5 SMNDC1 SNAP23 SOD3 SON SORT1 SPATS2L SPCS2 SPINT2 SPOCK1 SPP1 SPPL2A SPTAN1 SQSTM1 SRGN SRI SRP14 SRP54 SRP68 SRP72 SRP9 SRSF10 SRSF4 SSC5D SSR4 STAM STC2 STIM1 STMN1 STOM STUB1 STX12 STX4 STX7 SUCLA2 SUCLG1 SYNGR2 TARDBP TAX1BP3 TBL1XR1 TCERG1 TCIRG1 TCP1 TECR TFG TFRC TGFBI TGOLN2 THBS1 THBS4 TIMM50 TIMM9 TINAGL1 TJP1 TJP2 TLN1 TLN2 TM9SF2 TMED7 TMEM106B TMEM263 TMEM43 TMEM59 TMEM9 TMX3 TNC TNFAIP6 TNFRSF11B TNFSF10 TOLLIP TOMM20 TOMM22 TOMM6 TOMM70 TOP1 TP53I3 TPBG TRAM1 TRIP10 TRMT10C TSFM TSG101 TSLIG3A TSNAX TSPAN14 TSPAN4 TSPAN6 TTYH3 TUBA4A U2SURP UBA52 UBE2M UBE2Z UFD1 UGCG UGT1A6 UMPS UQCRC1 UQCRC2 UQCRFS1 UROD UTRN UXS1 VAMP3 VAMP7 VAMP8 VASP VCAN VLDLR VPS26A VPS28 VPS29 VPS4A VTN VWF WDFY1 WDR43 XPNPEP3 ZC3HAV1 ZRANB2

Column: 12032_2021_1554_MOESM2_ESM.xlsx-Table_S13-Table_S13_Differential_mRNA-abundance_of_ccRCC_EVs_versus_benign_renal_Evs
Caption: Supplementary file2 (XLSX 1064 KB)
Genes (709): AAMP ABI3BP ACHE ACTG2 ACVR1 ACVR1C ACVRL1 ADAM15 ADAM17 ADAM28 ADAM8 ADAM9 ADAMTS1 ADAMTS12 ADAMTS8 ADAP1 ADD1 ADGRA2 ADGRB1 ADGRB3 ADGRG1 ADM2 ADRA2B AEBP1 AGGF1 AGR2 AGRN AGT AHNAK AKAP12 AKT1 AKT2 AKT3 ALB ALDOA ALOX5 AMH ANG ANGPT1 ANGPT2 ANGPTL2 ANPEP AP1M2 APC APOD APOE APOH AQP1 ARAP2 AREG ARHGAP32 ARHGDIB ASPN ATP5IF1 B3GNT3 BAD BAG2 BCAS1 BGN BICC1 BMP4 BMP5 BMP7 BMPER BMPR1A BMPR1B BMPR2 BNC2 BRMS1 BTG1 C1S C3 C3AR1 CADM1 CALCRL CALD1 CAMK2A CAMK2B CAMK2D CAMP CASP8 CAV1 CAVIN1 CBLC CCBE1 CCDC80 CCL11 CCL21 CCL5 CCL7 CCL8 CCR2 CCR3 CD163 CD24 CD2AP CD34 CD36 CD44 CD46 CD82 CDC42 CDC50B CDH1 CDH11 CDH13 CDH2 CDK14 CDKN1A CDKN2A CDS1 CEACAM1 CEACAM5 CEACAM6 CEP170 CEP295 CFP CGN CHAD CHD4 CHI3L1 CHP1 CHP2 CHRDL1 CIB1 CKMT1A CLDN1 CLDN3 CLDN4 CLDN7 CLEC2B CLEC3B CLIC4 CLU CMA1 CNN1 COL18A1 COL1A1 COL1A2 COL3A1 COL4A1 COL4A2 COL4A6 COL5A1 COL5A2 COL6A1 COL6A2 COL6A3 COL7A1 COMP CREBBP CRIP2 CRIPTO CRISPLD2 CSF2RB CSPG4 CST7 CTNNB1 CTNND1 CTSG CTSH CTSK CTSL CUL1 CX3CL1 CXADR CXCL10 CXCL11 CXCL12 CXCL13 CXCL17 CXCL8 CXCR2 CXCR3 CXCR4 CYB561 CYBB CYP1B1 DAG1 DCC DCN DDR2 DENND5A DENR DESI1 DICER1 DLC1 DLG1 DLL4 DPT DPYSL3 DRG1 DSC2 DST ECM1 ECM2 ECSCR EDN1 EGF EGFL7 EGFR EGLN2 EGLN3 EIF2AK3 EIF4E2 EIF4EBP1 ELF3 ELK3 ELOB ELOC EMCN EMILIN1 EMILIN3 EMP3 ENO1 ENO2 ENO3 ENPEP ENPP2 EP300 EPAS1 EPCAM EPHA1 EPHA2 EPHB1 EPHB3 EPHB4 EPN3 EPS8L1 ERBB2 ERBB3 ERBIN EREG ERMP1 ESRP1 ETV4 EVI2A EVPL F11R F2 F3 FAM174B FAP FASLG FBLN1 FBLN5 FBN1 FBN2 FBP1 FERMT2 FGF18 FGF2 FGF9 FGFR1 FGFR2 FGFR3 FGFR4 FGL2 FHL1 FLI1 FLT1 FLT4 FMOD FN1 FOXC2 FOXO4 FRAS1 FREM1 FREM2 FST FSTL1 FUT3 FXYD6 GALNT7 GATA4 GDF15 GDF5 GDF6 GIMAP4 GJA5 GLYR1 GPI GPX1 GREM1 GRHL2 GSN GTF2I GZMK HAPLN1 HAS1 HDAC5 HDHD3 HEG1 HGF HIF1A HIPK1 HIPK2 HK2 HK3 HKDC1 HLA-DPB1 HMOX1 HOXA5 HOXA7 HOXB13 HOXB3 HPSE HRAS HSD17B12 HSP90B1 HSPB1 HSPG2 HUNK IBSP ICAM1 ID1 ID2 ID4 IFNG IGF1 IGFBP4 IGFBP7 IL10RA IL11 IL13RA2 IL15 IL18 IL1A IL1B IL1RN IL33R IL6 ILK INHBA INHBE IRF6 ISL1 ISLR ITGA1 ITGA11 ITGA2 ITGA3 ITGA5 ITGA6 ITGA7 ITGA8 ITGA9 ITGAM ITGB1 ITGB1BP1 ITGB2 ITGB3 ITGB4 ITGB6 ITGB7 ITGB8 ITM2A JAG1 JAM2 JAM3 JCAD JUN KCNJ8 KDM1A KDR KISS1 KLK3 KRAS KRIT1 KRT1 KRT14 KRT19 KRT7 LAD1 LAMA1 LAMA3 LAMA4 LAMA5 LAMB3 LAMC1 LAMC2 LDHA LEFTY1 LGALS1 LHFPL6 LIFR LLGL2 LOX LOXL2 LRG1 LTBP4 LUM LY96 MAF MAP2K1 MAP2K2 MAP2K4 MAP3K7 MAPK1 MAPK3 MAPKAPK3 MATN3 MCAM MED1 MED23 MEOX2 MET MFAP4 MGAT5 MGP MISP MMP1 MMP10 MMP12 MMP13 MMP14 MMP17 MMP2 MMP24 MMP3 MMP9 MMRN2 MPDZ MRC1 MS4A4A MS4A6A MT3 MTA1 MTBP MTDH MTOR MUC1 MYC MYCL MYH11 MYLK MYO1D MYO5C NTRK1 OAS1 OCLN OGN OLFML2B OVOL2 P3H1 P3H2 PALM2AKAP2 PCOLCE PDCD10 PDCL3 PDGFA PDGFC PDGFRB PDK1 PDPN PEBP4 PECAM1 PFKFB1 PFKFB4 PGK1 PIK3CA PIK3CD PIK3CG PIK3R1 PIK3R2 PIK3R5 PIK3R6 PITX2 PKM PKN1 PKNOX1 PLA2G10 PLA2G2A PLA2G2D PLA2G3 PLAU PLAUR PLCG1 PLCG2 PLEKHO1 PLS1 PLXDC1 PLXNC1 PLXND1 PMP22 PNPLA6 POPDC3 POSTN PPFIBP2 PPL PPP1R16B PPP2CB PPP2R1A PPP3R1 PRELP PRF1 PRKCB PRKCG PRKCZ PROK2 PROM1 PRR15L PRSS22 PRSS8 PTEN PTGDS PTGIS PTGS2 PTK2 PTK2B PTK6 PTPRB PTPRC PTPRM PTTG1 PTX3 PXDN PYCARD QKI RAB25 RAC1 RAC2 RAF1 RAMP1 RAMP2 RB1 RBL1 RBL2 RBM47 RBPJ RBX1 RELN RGCC RHOA RLN3 RNH1 ROBO4 ROCK1 ROCK2 RORA RORB RP1 RP2 RPS27A RPS6KB1 RPS6KB2 RRAS RUNX1 RUNX1T1 S100A14 S100A7 S1PR1 SACS SAMSN1 SCG2 SCNN1A SDC4 SELE SEMA3E SERINC5 SERPINA1 SERPINE1 SERPINF1 SERPING1 SERPINH1 SET SETD2 SFRP1 SFRP2 SH2B3 SH2D3A SH3YL1 SHB SIRT1 SKP1 SLC12A6 SLC2A1 SLC35A3 SLC37A1 SLC44A4 SLIT2 SLPI SMAD1 SMAD2 SMAD3 SMAD4 SMAD5 SMAD9 SMC3 SMOC1 SMURF1 SMURF2 SNAI1 SNAI2 SNAI3 SNRPF SOD1 SORD SOX17 SOX2 SOX9 SP1 SPARC SPARCL1 SPDEF SPHK2 SPINK5 SPINT1 SPOCK3 SPP1 SRC SRF SRPK2 SRPX2 SSTR2 ST14 STAB1 STAB2 STAT3 SULF1 SV2B SYK SYNE1 TACSTD2 TAL1 TBX1 TBX4 TBXA2R TCF20 TCF3 TCF4 TEK TF TFDP1 TFPI2 TGFB1 TGFB2 TGFBI TGFBR2 THBS1 THBS2 THBS4 THY1 TIE1 TIMP1 TIMP2 TIMP4 TJP2 TJP3 TMC6 TMEM100 TMEM37 TMPRSS2 TMPRSS4 TMPRSS6 TNC TNF TNFRSF12A TNFRSF1A TNFSF10 TNFSF12 TNFSF13 TNMD TNN TNS1 TNXB TOM1L1 TP53 TPM2 TPSB2 TPSD1 TSHR TSPAN1 TWIST1 TWIST2 TXNIP TYMP UBA52 UTS2 VAMP8 VASH1 VAV2 VAV3 VCAM1 VCAN VEGFA VEGFB VEGFC VEGFD VEZF1 VHL VIM VIT VPS13A VSIG4 VWA1 VWA2 WARS1 WIPF1 WNT5A WNT5B WWTR1 ZC3H12A ZCCHC24 ZEB1 ZEB2 ZFPM2 ZFYVE16 ZFYVE9

Column: 12032_2021_1554_MOESM2_ESM.xlsx-Table_S14-Table_S14_EV-associated_mRNA_by_cell_line
Caption: Supplementary file2 (XLSX 1064 KB)
Genes (460): ACVR1 ADAM15 ADAM17 ADAM9 ADAMTS1 ADD1 ADGRG1 ADRA2B AGK AGR2 AGRN AHNAK AKAP12 AKT1 AKT2 AKT3 ALDOA ALOX5 AMMECR1L ANPEP APC ARAP2 ARHGAP32 ARHGDIB ATP5IF1 B3GNT3 BAD BAG2 BICC1 BMPR1A BMPR1B BMPR2 BNC2 BRMS1 BTG1 C3 CADM1 CALCRL CALD1 CAMK2D CASP8 CAV1 CAVIN1 CC2D1B CCDC80 CCL5 CD24 CD2AP CD34 CD44 CD46 CDC42 CDC50B CDH1 CDH11 CDH2 CDK14 CDKN1A CDKN2A CDS1 CEACAM5 CEACAM6 CEP170 CGN CHD4 CHP1 CHRDL1 CIB1 CLDN1 CLDN4 CLEC2B CLEC3B CLIC4 CLU CNOT10 CNOT4 COG7 COL18A1 COL4A1 COL4A2 COL6A2 COL7A1 CREBBP CRIP2 CRIPTO CTNNB1 CTNND1 CTSH CTSK CTSL CUL1 CX3CL1 CXADR CXCL17 CXCL8 CXCR3 DAG1 DENND5A DENR DESI1 DHX16 DICER1 DLC1 DLG1 DNAJC14 DPYSL3 DSC2 DST ECM1 EDC3 EGFR EGLN2 EGLN3 EIF2AK3 EIF2B4 EIF4E2 EIF4EBP1 ELF3 ELOB EMP3 ENO1 ENO2 ENO3 ENPP2 EP300 EPAS1 EPCAM EPHA2 EPHB4 EPS8L1 ERBB2 ERBB3 ERBIN ERCC3 EREG ERMP1 ESRP1 EVPL F11R F3 FBLN1 FCF1 FERMT2 FGF2 FGFR1 FGFR2 FGFR3 FGFR4 FHL1 FLI1 FN1 FOXC2 FOXO4 FREM1 FREM2 FSTL1 FXYD6 GALNT7 GDF15 GIMAP6 GJA5 GLYR1 GPATCH3 GPI GPX1 GREM1 GSN GTF2I HDAC3 HDAC5 HDHD3 HEG1 HIF1A HIPK1 HIPK2 HK2 HK3 HKDC1 HLA-DPB1 HMOX1 HOXA5 HOXA7 HOXB3 HPSE HRAS HSD17B12 HSP90B1 HSPB1 HSPG2 HUNK ICAM1 ID1 ID2 ID4 IGFBP4 IGFBP7 IL15 IL18 IL1A IL6 ILK IRF6 ITGA2 ITGA3 ITGA5 ITGA6 ITGA7 ITGB1 ITGB1BP1 ITGB3 ITGB4 ITGB6 ITGB8 ITM2A JAG1 JAM2 JCAD JUN KCNJ8 KDM1A KISS1 KRAS KRIT1 KRT19 KRT7 LAD1 LAMA4 LAMA5 LAMB3 LAMC1 LAMC2 LDHA LGALS1 LHFPL6 LIFR LLGL2 LOX LOXL2 LTBP4 LY96 MAP2K1 MAP2K2 MAP2K4 MAPK1 MAPK3 MAPKAPK3 MED1 MED23 MET MGP MISP MMP1 MMP14 MMP24 MPDZ MRPS5 MS4A4A MTA1 MTDH MTMR14 MTOR MUC1 MYC MYLK MYO1D MYO5C NAA15 NCAM1 NDP NDRG1 NF1 NF2 NFAT5 NFKB1 NME1 NME4 NOL7 NOTCH1 NR3C1 NR4A1 NRCAM NRP1 NRP2 NRXN3 NUBP1 NUCLEOLIN OAS1 OCLN OVOL2 P3H1 P3H2 PALM2AKAP2 PCOLCE PDCD10 PDGFA PDGFC PDK1 PFKFB4 PGK1 PIK3CA PIK3R1 PITX2 PKM PKN1 PKNOX1 PLAU PLAUR PLCG1 PLEKHO1 PLS1 PLXNC1 PMP22 PNPLA6 PPL PPP2CB PPP2R1A PPP3R1 PRKCB PRKCZ PROM1 PRPF38A PTEN PTGIS PTK2 PTPRM PTTG1 PTX3 PXDN PYCARD QKI RAC1 RAC2 RAF1 RB1 RBL1 RBL2 RBM47 RBPJ RBX1 RELN RGCC RHOA RNH1 ROCK1 ROCK2 RPS27A RRAS RUNX1 RUNX1T1 S1PR1 SACS SAP130 SCNN1A SDC4 SERINC5 SERPINA1 SERPINE1 SERPING1 SERPINH1 SET SETD2 SF3A3 SFRP1 SH2B3 SH2D3A SIRT1 SKP1 SLC12A6 SLC2A1 SLC35A3 SLC37A1 SLPI SMAD1 SMAD2 SMAD3 SMAD4 SMAD5 SMC3 SMURF1 SMURF2 SNAI1 SNAI2 SNRPF SOD1 SORD SOX9 SP1 SPARC SPINK5 SPINT1 SPP1 SRC SRF SRPK2 SRPX2 ST14 STAB1 STAT3 SYNE1 TACSTD2 TCF20 TCF3 TFDP1 TGFB1 TGFB2 TGFBI TGFBR2 THBS1 THBS2 THY1 TIMP1 TIMP2 TIMP4 TJP2 TLK2 TMC6 TMUB2 TNC TNF TNFRSF12A TNFRSF1A TNFSF10 TNFSF12 TNFSF13 TNS1 TOM1L1 TP53 TPM2 TRIM39 TSPAN1 TXNIP UBA52 USP39 VAMP8 VASH1 VAV2 VAV3 VCAM1 VCAN VEGFA VEGFB VEGFC VEZF1 VHL VIM VIT VPS13A WARS1 WIPF1 WNT5A WNT5B WWTR1 ZC3H12A ZC3H14 ZCCHC24 ZEB1 ZEB2 ZFYVE16 ZFYVE9 ZNF143
